Paper: PMC4006892
Gene lists read by software from the paper's tables and supplementary files (Rummagene). Names were converted to human gene symbols, whatever the organism studied; row order is not kept.

Column: pone.0096577.s002.xls-Sheet1-SYMBOL
Caption: full list of genes altered ≥1.2 fold with a p-value ≤0.05 is provided in **Dataset S1**  Excel file containing genes altered >1.2 fold with a p<0.05 in the HOTAIR siRNA microarray data. (XLS)  Click here for additional data file
Genes (1961): SC5D, PUS3, TPX2, AFTPH, TXNDC15, HDAC7, HACD2, CLDN14, RAB22A, ELOVL5, PRPH, IFT81, KISS1, NPLOC4, NEFM, PKM, LIF, CAST, STC2, ELOA, DRAP1, NFE2L3, TSPAN10, GNG2, CCNF, NME2, CAND1, ANKRD36, SNX17, TPM1, SYT11, CYC1, TOR4A, OSGIN1, TMEM51, BHLHE41, PSD3, SPRYD4, SCRIB, MTCP1, NFIL3, AMY1B, PSRC1, DHX9, GNAI3, PEDS1, IL17D, CD14, COPG2, POFUT2, LDHC, INO80C, ATP8B4, SLC15A4, PARS2, PTGER1, CAPN1, NFE2L1, DPP9, ITGA10, RNF121, CYSTM1, COPZ1, GOPC, MFN2, PXYLP1, CSTF3, SLC12A2, TIA1, ATP13A1, REM1, TRIM9, GRPEL2, DKK1, ISYNA1, PCCB, BBS10, MAP4K4, EML2, GTPBP10, TMOD2, PLP2, PDGFD, SPINK1, WHR1, DACT1, OGFOD3, SHTN1, WSB1, PDPN, CSRNP2, TRIM13, C1orf54, REPIN1, TXNIP, MAP4K3, METTL25, RBM4, GSTT1, FBLN7, TLR1, AGA, SRP14, ANLN, BUB1, NELFA, PIGP, LIMA1, ZNF518A, PM20D2, DBR1, TMEM128, CTHRC1, DENND2A, HOXB6, PARP4, CALB2, SMARCB1, TNS1, NNAT, MAGT1, HDGF, VCPKMT, SULF1, CSRP2, ID4, USF2, MDK, TFPI, GTF3C1, FGGY, ALDH5A1, SELENOT, MMP12, METTL27, GASK1B, TUBA1A, TUBA4A, COL22A1, IRAK3, CXCL12, HAPSTR1, NLRP3, SBF1, COTL1, PPP1CB, CIB1, OMA1, KSR1, PRDM1, NPTN, TOP2A, FSAF1, PRLR, LOXL3, MBNL2, NCOA7, TEX2, PNKD, RUVBL1, CXCR4, GALNT1, PLGRKT, PPP1R14B, ST3GAL5, C2CD4B, MFSD8, NAP1L3, KITLG, LIMK2, CYRIB, TSLP, DOCK7, SRPK2, ATP5MC1, CHSY1, COXFA4L3, C8orf33, PRAG1, DLGAP5, EIF4G3, FLOT1, NR1H2, BBS12, SERPINE2, PEG10, VARS1, ERCC1, RAB7B, WASF2, NUDT5, PPCS, PCBP2, TBC1D16, TCERG1, SNF8, RPS15, USP47, PHKA1, SMOX, LARP6, CRYAB, PLPP3, OTUB2, CLDN10, ASAH1, GABBR1, NAMPT, SPAST, DOLPP1, ST6GAL1, RAB8B, GNL1, NDEL1, RAMP1, MRE11, TMEM268, ZMYM4, SMAP2, TAF5L, LAMC1, REP15, TTK, ZNF776, MPLKIP, IFT80, TCEA2, CXCL2, TNPO1, LRRC59, DYNC1H1, C1orf52, ADRB2, TRIB1, GPC4, RDH11, STARD13, GNB1L, CERS2, C6orf141, SSTR1, PDK4, MVB12A, LGMN, ZDHHC5, ABAT, EXOSC7, RPS6KB1, MGP, NRP1, WTAP, HEATR1, LMNB2, PI3, RAB40B, ABHD17C, CAV2, SETMAR, GPX7, OSCAR, RPL17, ACOT9, MTRR, RACGAP1, TBC1D20, TSKU, RAB9B, EDF1, KIF5B, COASY, ENSA, TBC1D23, CNPY4, TEK, PSMA2, ADK, UBE2L3, G3BP2, ARK2N, SUSD2, DESI1, LUM, ANGPTL2, SDF2L1, FERMT3, PPP2R2B, ATRN, KCNQ4, H2BC21, EXOSC6, KIF20A, COX17, SPACA9, KLK3, XYLT1, ZC3H14, ANKRD29, KIAA0586, WDR45, NIBAN2, FYTTD1, PNPLA6, CAPN2, USP15, STARD8, ANTXR1, NSMCE1, GALNT2, RBM47, UBA1, DHFR, PECAM1, BBS9, RARRES1, VPS16, TMEM187, INTS1, RAB4B, WASHC5, TGM2, CFB, MGARP, MEIS1, FCN3, ENAH, GBP5, KLHL2, NRBF2, AGPAT3, PHF19, FBN1, PSMB2, ITPKB, FXR2, MN1, LAMA4, HSF2BP, FAM167A, ART4, PRKAG1, WNK1, RAMAC, CENPA, ASNSD1, ARID3A, AGTRAP, FAM171A1, CARS2, SLC30A1, KRCC1, INPP4B, ANKDD1A, PRR11, MFAP2, SPA17, TDP2, IL11RA, HILPDA, HSPBP1, TAGLN3, IDE, PGF, ADAM19, PNCK, PTCD2, PPP1CA, CENPW, CYP24A1, ZFP36, BIRC5, CHST7, ARF1, KCNJ2, P3H4, HSPA9, FBXL3, NCLN, KRT7, KPNA2, BMP6, NKIRAS1, TLCD5, PSAT1, SBSN, DNAAF5, MTMR9, SPATA7, ADGRG1, EVL, RPLP1, DSTYK, PCNX1, MSI2, MGLL, SERPINB2, IDH3B, PSMC4, PARVA, ERCC2, RIMKLB, FBXW2, MTMR14, GK, NUDT14, EFEMP1, PLXNA4, SAMD14, SEH1L, NIT1, NEXN, MAPK1, PSMD8, HS2ST1, TST, MAP3K8, MAP3K1, AGPS, MYLIP, KCTD12, SPTSSA, PLXDC2, HMGCL, ILF3, CH25H, SPAG16, SHKBP1, SELENOW, PLPP1, NFASC, SARM1, MAFG, ANGPTL4, TERF1, NUP50, IL15, ENG, ADAMTS5, TRO, CCR9, STX10, SFRP4, KLC1, UST, KATNB1, BFAR, RFPL4A, GJC2, YTHDF2, GRB14, TAF6, C11orf68, ECSCR, NCKAP5, RASL11B, RASSF1, CD93, TFE3, COL6A3, CD74, TRNAU1AP, UQCR11, PF4V1, ESYT1, ATP8B2, KEAP1, NUSAP1, SLC1A7, NUBP1, SGTA, UBA52, MAD2L1BP, ACOT1, RPL13, OSBPL3, SUGCT, WDFY2, ZNF585A, PFKM, DCN, GTSE1, MED15, BLOC1S1, SLC17A9, PRMT1, ADGRL1, CEP55, MSMO1, FOXN3, COL3A1, CCNA2, RPL36A, ZNF512, S100A4, GJA1, ZNF593, FDX1, TOGARAM1, MRPL43, TRMT1, HAS2, VPS45, GNG12, SHPK, EPS15, SDHAF1, FBXL18, CEND1, NAV3, CRLF3, LAS1L, TADA3, C7orf25, ERRFI1, RASGRP3, ELK1, SPHK2, VWA5A, GLRB, TUBG1, MYOF, KIFC1, POLR2L, BTG1, MCRS1, PPIC, THBS2, SMARCA2, CPE, CCIN, HGS, INKA1, ZNF706, CUL5, BAG6, RPAP2, ADGRL2, PES1, RPS6KA5, IGFBP1, SNRPB, DIPK2A, PAMR1, UBE2J2, CITED4, NFATC2IP, NAV2, TAGLN2, SLC40A1, NR1H3, P4HTM, CITED2, RAC1, ABCA1, SETD5, PAOX, L3MBTL3, CARD6, SYNPO2, HNRNPH3, CFH, SASH1, NXN, SLC25A22, TP53, LYSET, CCNA1, DEPP1, PTGIS, EIF3D, ABHD12, MME, GNA14, TRMT10C, GP1BA, KLHL13, GPM6A, PRSS23, CASP2, EXTL2, MCFD2, CD2BP2, MAPKAPK2, GRK6, CLCN7, FNDC4, ZNF322, SAMD4A, SMAD7, POC1A, SYNJ1, GLIPR2, CD47, CREBBP, OXSR1, PLD6, HSPA5, GPR108, PEX2, ABTB3, DEPDC1, TLE4, HERC4, SNCA, PPARD, KCTD17, PPIB, RPS7, RBBP8, ARHGDIG, HPS3, TYRP1, SLC31A2, RILPL1, ABCB1, HSP90B1, CDH6, RANBP10, BABAM1, HMMR, JAG1, INMT, P2RX6, STYXL1, EGFL7, RPA1, NCMAP, NUP93, FLRT3, RTN4IP1, DBNDD1, PSMC3, BDKRB1, DDX19A, MRPS27, LHFPL6, VCAM1, FAIM, ZNF627, IL7R, PSMD2, AGO2, SRSF7, SPRYD3, EEF2KMT, IRS1, PHF1, PRR5, ELP5, POGLUT3, IARS2, HECTD2, ITGAV, PIANP, KLF4, CAB39L, CHAC1, NMB, CKS1B, SERPINH1, B4GALNT1, MTRF1L, KIF23, PIEZO1, HGF, BPNT2, CAMK2N1, FHOD3, VWCE, CPSF1, FGL2, BSCL2, ITGA1, DECR2, CDKN2B, CCND1, C18orf32, SNU13, MBNL3, AQP10, L3HYPDH, AKAP12, AHNAK2, ASCC2, ADSS2, NAPA, SMTN, CENPM, SLC35D2, B9D1, F11R, FBXL14, DIO2, HES1, PTGS1, MMS19, KIF22, COA3, VPS33A, KHDC4, SLC35F2, TSC2, ZMIZ1, ALDH4A1, CDH10, EPSTI1, PPP2R1A, PIH1D1, RBBP4, KIF4A, TCEAL4, CNIH2, CHEK1, SON, HSPB6, FBLN5, AQP11, SPR, BASP1, GSS, TJAP1, SLC16A2, ARHGAP24, POLR3A, MRPL28, BMX, C1QTNF6, FOXE3, RTN2, ANXA8, CCL13, DDR1, IL1R1, SYTL2, PTK7, PTGFRN, VEGFC, TRPC4AP, MRPL32, F3, CBX7, AOX1, MRPL42, MEF2D, CPD, CETP, PPP1R14A, SAT1, GKN2, CD302, CA5B, ADIPOR1, SCG5, PGM3, ABCA9, VWA8, TMEM59L, FAM13B, DPYSL3, SS18, NPPB, HLX, ADAMTSL4, HMGA1, TENT5A, TMT1A, ZHX2, RAB11FIP1, MX1, RBBP5, MRPL23, SPINT2, CSF3, FABP3, TMEM123, MVP, TUB, PITRM1, HECW2, TCEA3, ADGRE2, SLC25A43, RTL8A, NCAPD2, PRRG1, DHX37, TNFAIP6, CCDC81, UHMK1, ATMIN, CENPH, KCNG1, LAP3, SUN2, TK1, RAVER1, PCBD1, RGL1, VPS13A, CAVIN2, GNPTAB, N4BP2, ZBTB38, LFNG, TPM3, CSPG4, TRIM24, KRT86, SDHB, P4HA2, SLC8B1, PRMT5, SRPX2, FNBP1L, NFE2L2, CSF2, ZBTB7A, CLCC1, CTSK, MRPS12, FMOD, B4GALT5, SLC37A4, ENOX2, MEOX1, STAT6, TRIM38, CCSER2, PTGR2, BDNF, NCAPD3, CBR3, KLF13, CYGB, APEX1, ATP5MG, BEGAIN, TRIP13, VAMP1, VHL, CCDC32, COL5A2, MANBAL, RHOB, SLC7A7, PRKCZ, NIT2, APBB1IP, PSG7, BDH2, LRSAM1, PLAG1, EMILIN2, TSPAN4, PIK3C2B, RPL37, CDKN3, IFRD1, DDX19B, NHP2, ALG13, EFNB1, RGCC, PTTG1, CCNB2, PDLIM3, PMAIP1, BGN, TRIR, PTRHD1, RPRD1A, SLC1A3, MYOZ3, USP5, PTPN22, NELFCD, RPS21, IDS, AXIN2, MALL, BRD9, CBR4, NKD2, NOL6, NUFIP2, F2RL1, ANKRD36B, POMGNT1, RBM15, KLHDC4, ATP1B1, EIF5A, SKIC2, MCMDC2, COL7A1, ANKRD50, SCRG1, COLEC12, WDR12, HACD3, VIPR1, THY1, CCT3, GARIN5A, FBLN1, PCOLCE2, LCLAT1, LGTN, TRAP1, KCNS3, OGT, ZFP36L1, NUPR1, FPGS, QTRT2, FAM117B, SHLD1, TXN, MASP1, RABGGTA, LUC7L3, THADA, SKIDA1, ATP6V0E1, HYPK, FAM177A1, UBE2F, HSPA1A, ACOT8, PRMT2IP, KLHL42, AMPH, TMEM117, CYTH2, OAS2, MGST2, NTNG1, PDZK1IP1, GDPD1, C14orf93, FILIP1L, PLTP, VLDLR, TKT, HNRNPDL, STMN3, TIMM17B, PLEKHB2, PSENEN, ATL1, GJA4, TSPAN6, COPB2, FAH, MUC12, TMEM74B, SOCS7, PRPF19, SSNA1, SPN, PNPLA4, LYSMD2, HDAC3, TXNRD1, MID1, BOP1, TWIST1, SLC24A3, MMD, HNMT, PDGFA, ECM2, MAP6, CAPRIN1, SDF2, MYCT1, IGSF3, ZNF14, TSHZ3, NCK1, RASSF2, FBXW10B, GBP4, HSPA12A, ASS1, DUSP5, FBXO3, PPM1D, SOX4, BIRC3, RBBP9, SMAGP, PKN1, GOT2, SCX, SCD, TIMELESS, CTC1, CYP2S1, MYO1C, IL17RD, RTTN, RASIP1, LAMB1, SESTD1, ADSS1, HSPA2, TMEM217, TTLL12, ELMO2, SLC4A4, LDHA, FAM107A, DVL1, SOCS2, WDR74, EVA1B, PGBD1, SRP9, DSE, NEK2, ID2, JHY, SPART, AP1S1, PLCD4, AKR1C4, CTSD, PRR32, GALNT5, CHSY3, RAP1GDS1, CNN1, GPBAR1, CACNB3, FNDC1, HLCS, RBM4B, PSME4, TOR1AIP2, TOMM20, QPCT, GNA12, HYI, SMS, S1PR1, NFKB2, SLC24A1, TM2D2, ARHGDIB, NAPEPLD, VNN1, FOXD1, POGLUT2, SLC12A8, FLRT2, ITPR3, GABARAPL1, ARFIP2, CDCA3, DBNDD2, DDIT4, ETFB, PRXL2B, SORBS2, NUP98, IGFBP4, DYNC1I2, EEF1A1, WDR1, CGNL1, CYP2U1, CCDC22, GPR3, CAAP1, TSC22D3, IGFBP5, ITGA11, SIPA1L2, FBXO22, MCM7, FXR1, LDB2, MAGED4B, RNF213, CCDC80, DET1, FOXRED2, CENPF, PROS1, OLFML3, RHBDL1, ZHX1, DCUN1D4, ODC1, ZNF34, HEPH, CLIP4, COL1A1, ARHGAP31, UQCC2, PDGFRA, ADIRF, PABPC4L, CERCAM, RXRB, ALPK2, GLDN, SYNC, ORMDL3, TANC2, HDLBP, MOXD1, EBNA1BP2, ITM2B, WLS, LRRC14, MTA3, PPP2R5A, PFDN4, ADGRA2, STOM, PLA1A, APOA1, TRIM28, THAP12, ANKRD10, FOXM1, CERS6, SOBP, ZNF362, SARAF, PCDH18, C1orf162, COG4, PRRC2A, PLA2G5, IL5, SYNGR1, ITPA, GALNT12, PRXL2A, SERP2, TNIP2, ACTG2, TFB1M, SRI, NYNRIN, MSMP, ADAM15, BCKDHB, RAET1G, CCND2, GNG8, PTBP3, POSTN, PDE5A, SDR42E1, PAPPA, CTTN, SH3BP4, CMTM3, BNIP3L, EDEM1, UBE2C, ASB1, ARPC4, ICAM2, SENP2, MRPL24, MFAP5, MBTPS2, UBE3C, TEX261, P3H2, TMEM50B, LRMDA, HPS1, HHIP, TUBA1C, GYPC, SORBS1, SULT1A2, GPR137C, ARHGAP22, LSM12, MRPL52, TOM1L1, MIS12, JAZF1, C6orf136, SLC39A3, ANXA2, DIAPH1, SARS2, COQ2, TRAF5, IRF2BP1, MAG, RIPOR1, NUDT11, PXN, NUP37, E2F4, SUSD6, HNRNPU, PPP1R3C, ATP8B1, ADRA1B, ARHGAP19, MIGA2, TCAF1, PNMA8A, CREG1, C1orf198, NEK6, BLVRB, EDEM3, TNFRSF11B, APOBEC3F, DNAJC15, UBE2Z, TRABD, UGGT2, DIXDC1, AGPAT1, CIART, CABYR, UBQLN3, PLAC9, C2orf68, PABPC1, RFTN2, WNT5A, GSDME, VARS2, C3orf38, PCDHB2, ZNF532, DACT3, PREPL, HYOU1, CDC34, SPRY2, CTSC, FBXL17, ATL3, PFDN2, PGM2L1, LBH, YIPF5, RNASE4, CEACAM1, POLR3E, RNASE1, NME1-NME2, UBXN6, GYS1, COPS7A, ZNF711, HEATR5A, ARSI, S100A11, TMEM200A, ABHD15, P2RY6, OSTC, IL27RA, SNRPA, LSM4, ATG7, FAS, XRN2, SLC39A11, NCOR2, RPLP0, PALD1, UBE2N, STING1, DCTN1, SGK1, ZNF649, LSM10, FAABTP, SMAD5, S100A9, H2BC5, ATP1A1, FAM76B, ARHGEF1, ACKR3, HSD11B1, RBKS, SCCPDH, AHCY, VSIR, GLT8D2, TXNRD2, ARHGEF6, BMPR2, FBXO31, STK38L, SESN1, HOMER3, ZNF264, POPDC2, ECH1, ERMAP, GTF2H3, NMRK1, INIP, KCND1, ABHD5, PMM2, MPDU1, BMP2K, PPP1R15A, SP3, PKNOX2, FLI1, C5orf46, GAS1, TRIP11, TBPL1, SNAI1, ZDHHC8, ISOC1, UBR3, NDRG1, ST13, EBI3, PANX1, EFNA1, DEPTOR, VAPA, SCARA3, PRICKLE2, FBXW4, MCEE, TTLL7, CEP43, ZNF155, DIPK1B, SPG7, RALBP1, BCL7B, PSTPIP2, APOE, CA12, CLIC1, CDC20, PHIP, PPP4R4, DDIT4L, LEPR, SAMD4B, REC8, PCDH10, PIGZ, FHL1, GPER1, ACVRL1, HENMT1, MEDAG, NPAP1, PIK3R1, LMCD1, STMN1, BACE1, ETNK1, ALG14, CXXC5, CKAP5, EIF1B, LXN, MRAP, PPFIBP2, ADGRB2, LIPG, ERAP2, B4GALT4, BABAM2, NOX4, SNCAIP, GPR162, SNTA1, GFM2, SCN1B, SH2D5, DNAJC5, ARID5B, TSPAN9, OLFML1, ZNF598, NSL1, UCHL3, TFRC, NAT9, KLF11, CREB3, GMPPB, PALM2AKAP2, VPS25, REEP5, TRMT112, SLC27A3, MMP10, EDC4, IFI6, FGFR1OP2, SSBP4, IL17RA, OLFM1, TP53INP1, DCAF7, GPN2, CTXN1, PRCP, KYNU, MAMDC2, MFAP4, ZNF423, MEGF6, RUFY3, SLC46A3, SLC2A12, DNASE2, ADM, NSF, FGF2, LRRC17, ERLIN1, SPSB1, CSDC2, CDCA8, TGDS, PLEKHM2, TRIM2, ASGR1, KCNJ8, CASK, TCIM, BMP1, EDN1, LARP4B, FBL, JOSD2, HMGA2, PLXNA1, NOTCH3, TMEM171, SLC2A10, KLHL5, IPO4, KDSR, UNC45A, PPP6R3, UBE2M, TNC, SNRK, MYH10, SAAL1, ATP11C, SRSF3, EIF4A2, FAF1, WIPF1, RNPEP, SQLE, CLEC2L, FJX1, CLCA2, SEC24C, USP9X, ADD3, ATRX, PRKAB1, PNISR, ERLEC1, UBE2K, TOR1AIP1, MZT1, CD40, KANK1, UGGT1, BEX4, SCARA5, BCAS2, MCRIP2, PNPLA2, ADAMTS3, ZNF358, PARP3, VTN, SUB1, MFF, KLF9, DYNLL1, PLIN2, BRI3BP, MAP2K3, NRXN2, MRI1, SRPRA, DENND5B, AFMID, NTM, SLC35A4, NUP43, KCTD16, EGFR, SHISAL1, CD34, S100A6, STAG1, NACAD, WDR45B, RHBDD1, FCGRT, PIGC, PIP, ING3, MARCKSL1, ELOVL4, DIP2A, NBN, WNK4, PAK4, SSPN, DCP2, SF3A3, FASN, SAA1, ZBTB25, SLC22A17, ITM2C, SEC31A, KCTD6, ABI3BP, ZMIZ2, TUBB2B, MIEF1, ACADVL, ALDH1A1, CANX, C1R, PLOD2, FASTK, TRPM4, RGP1, WDR20, SLC71A2, TCEAL7, JAM3, DLST, YTHDC1, OXLD1, EMILIN1, MCPH1, EIF4EBP2, RNF217, NDUFA9, LRPAP1, THAP10, MYLK, DPP8, COL12A1, SKA1, POP1, CENPN, TP53I3, RAD23A, ACTN4, HEY2, UBR1, TGFB3, AAAS, CYFIP1, NDC1, AEBP1, PTGES2, SLC9A7, TLNRD1, DNMT3B, SFRP1, LRRC32, SUCLG2, CD200, PRRT3, HYAL2, ECT2, CD1D, KARS1, PAPSS2, ALOX5AP, DCP1A, EXOSC4, DHPS, NPR3, BLCAP, EPB41L5, NSD3, C1QTNF5, EEF1B2, ARID4B, ACO1, DKK3, CD79B, PBK, LMTK3, SNRPF, EEIG1, KAT2B, RBM17, CNGA1, GPRC5A, PSG4, RNF103, HSD17B7, KLHL3, TMEM245, PDCD6IP, COG6, WRAP53, ACOT11, STAMBPL1, PNPO, RPL29, KIAA1549L, CDCP1, FAM110B, RBM24, ARHGAP17, PRRG4, TMEM63A, RPS6KB2, WFDC3, CCDC50, RECK, UBE2D2, PPP6R1, GPSM2, PPME1, TFDP1, KIF20B, PMEPA1, FBXO4, ATG5, LRRC75B, POLR2C, SLCO3A1, ZNF365, PRC1, ATP9A, PEX5, AHNAK, EIF5B, LYPLA1, ALDOA, RBP1, PLK4, POTEM, RALGAPB, RAD1, SH3RF2, POFUT1, KCNMB1, HPD, PDXP, TIMM22, ILK, SLC16A4, ANKRD46, ADARB1, ACTR1B, NAP1L1, HYAL1, RCN3, CMC1, ZRANB2, UCHL1, AP1B1, MX2, ADIPOR2, TMEM135, ARL6IP4, DMTN, MTMR2, PAXBP1, EFCAB14, POLR3H, ZNF428, HRAS, DAP, IL18BP, IMPA2, CSNK2A3, VWA1, YWHAB, CARD8, LRWD1, CMTM8, SPRY1, VAMP4, RBM22, ARFGEF2, MYO10, STX11, TENT5C, SRP19, LRATD2, DNAJC12, BCAR3, ZNF503, MAN1A2, FLYWCH1, OXTR, LIMS1, G0S2, PAFAH2, SERPINA9, FNDC3A, GGT5, MATN2, CYTL1, ENO2, FAM20C, APPBP2, PPM1F, CENPE, CARM1, ATP5PB, IFI27L2, AURKA, CIDEA, PAGR1, PLK1, PVR, MKNK2, PDGFRB, CXCL3, ACAT1, SACK1D, COPE, GCLC, EMC2, TMEM154, KCNK1, UBQLN1, COL4A1, HDAC9, LMNA, ATAD3A, USP48, ANKRD35, CSNK2A2, LITAF, PTGS2, NFX1, SCG2, DPP3, RAE1, CLIC3, HTR2A, ARRDC4, RHOU, KCNMB4, BCL2L13, ALKAL2, OS9, FZD7, MEMO1, HNRNPUL1, AK2, HNRNPH1, RAP1GAP2, KGD4, CEMIP, PLEKHH3, PIM3, NLN, GRAMD4, BMP4, ISM1, CD248, CADPS2, PLAAT3, MMP2, CERK, PTPRA, PHAX, CCDC85B, CBLN2, PABPC4, CAD, MRAP2, GSK3B, SLC22A23, TBC1D4, NDUFS2, CHI3L2, CHD1L, FAM133B, C11orf58, RAB1B, SLC2A3, CXXC1, ELOB, SPATS2L, CKS2, ADAMTSL2, APEX2, COQ3, NEURL2, RGMB, TUBB, TRIM6, C12orf43, RRP12, SLC6A4, FAM163A, ASPM, ANG, NOVA1, DYNLRB1, C17orf58, BRD1, NIN, NID2, PIK3C2A, SAPCD2, NEDD9, LTC4S, KIF2C, APCDD1L, TLE5, PAIP2, DNAJC18, CRIM1, PINK1, CLSTN1, SHROOM3, SMYD5, ATP5F1D, ZDHHC16, DIPK1A, SLC16A9, WDFY1, BRWD1, PSMA6, CD24, SEC62, ALPL, NTF3, EHF, YWHAG, SULF2, SLC35G2, MACROD1, CENPV, NREP, PODN, XXYLT1, RGS2, RNF13, C1S, MTFP1, ARHGEF3, CCL7, UCHL5, TGFA, IL6ST, CXCL5, TMEM91, SOST, BST2, LIN7C, FCF1, EEF1A2, RPS24, PBX3, AMFR, PCLAF, UBR5, BCAR1, AP2A1, RRAS2, LIFR, TXNDC5, THBS3, RADX, CTBP2, GCA, MAPKAP1, HERPUD2, B3GALNT1, UBL3, HMGXB4, PDE4B, PON2, SDHA, KRT81, STK10, PHB1, FARS2, TM7SF2, NFAT5, YTHDF1, CPQ, SUMO1, STK40, STON1, PNMA1, PCSK7, GNA13, LYPLAL1, PYGB, TIE1, RNF123, RSRP1, FOSL1, SDCBP2, OLR1, STXBP2, LRRC3, ERN1, GPX3, PTGDS, MAPKAPK3, HTRA1, EPHA2, FANCA, POLD2, RSBN1L, CENPO, ATXN10, GMPR, AGPAT4, TMEM106C, SHC4, OGFRL1, KIF3C, RAB15, EIF3B, FEZ1, TBC1D9, ZNF84, BAMBI, OSBPL7, GPN1, TMEM144, FGF5, NUDT10, GBE1, PCBP3, SRXN1, ANAPC1, COL5A1, ERICH1, QNG1, SRPX, PHC3
